Paper: PMC11855108
Gene lists read by software from the paper's tables and supplementary files (Rummagene). Names were converted to human gene symbols, whatever the organism studied; row order is not kept.

Column: genes-16-00149.nxml-Table_2-Protein_Symbol
Genes (10): AGO1, AGO2, CYFIP1, CYFIP2, DICER1, EIF4E, FXR1, FXR2, NUFIP2, PURA
